Gene lists read by software from the paper's tables and supplementary files (Rummagene). Names were converted to human gene symbols, whatever the organism studied; row order is not kept.

Genes (217): RPL3 RACK1 PDLIM5 SLPI CNKSR3 CRIP1 C1QL1 TCEAL9 PAPPA2 TSPAN13 CCL2 NLRP1 TSPO CALM1 RPL26 LGALS1 ARC DNAJC12 TRNP1 RPS12 C12orf75 TBCB DYNC2I2 RPL24 LY6E ASCL1 PCNA GNAS PSIP1 NKX3-1 TTR SSR4 LDHB RNASEH2A STAT3 ATF3 TCIM TRIR SELENOK DPY30 TM4SF1 ATP6AP1 VGF KLK2 SEC11C NOL4 RALYL HMGN2 MYL5 BAALC SNRPB NACA HRAS NTHL1 CD79A PPFIA2 PGF MLXIP UGT2A1 TMEM176A RPL21 RARRES1 STMP1 UBB SINHCAF MS4A15 MTURN FKBP2 RPL10A ATP5ME PCSK1N UBE2C PPDPF PMEPA1 OR51E1 MS4A8 INO80E HOXA9 MACROH2A1 KRT17 SMC6 ABRACL RPS18 AGT CTXN1 HES6 H4C3 KRT19 FRMPD2 RPL14 SIVA1 COL2A1 CRABP1 RPS24 ORMDL3 ZFP36L1 RPL35A RTN1 MT1E AR KLK3 DLX5 MT2A BTG2 SCGN LGALS3 IL27 PRAC1 COTL1 BEX3 FXYD6 SMC2 HELLS ADIRF INSM1 TP53I3 PABPC1 ADISSP LCN15 KRTCAP2 MYL6 RPL36 SCG2 KLK1 SOX9 CD74 CRIP2 TAGLN3 PEG10 CPE FABP5 ERH TFF2 STMN1 CDC25B RGS16 MSMB MGP RPL31 BSG TACSTD2 CDKN1A IFITM3 TFF1 CST1 IDH2 S100A11 TIMP1 FHL1 SIX1 UBE2S HES1 CHGA TUBA1A ELAVL3 CDKN2C VTN RPS8 IGFBP7 ABHD11 SPON2 S100A6 LAGE3 TPD52L1 RPL39 RBP1 CXCL8 CHGB IFI27 MAP1B LY6H CGA H2AJ SYT1 RAB3B RPL32 RPN2 TMSB15A DAPL1 CLDN3 ATP5PO C6orf15 RPS27A RPL12 LRATD1 NFKBIA AGR2 RPL29 GDI1 H2AZ2 E2F1 TESC SOX4 SELENOM SYT5 MT1X TUBA1B S100A10 MMP7 KIF19 RASSF6 KLK12 NR0B2 TENT5A RPS26 PTTG1 RPA3 HNRNPA0 NICOL1 ANXA2 ATP5MF HSPB1 MUCL1 HMGB1 CDKN2A HMGB2 H1-10
Column: 41467_2023_43676_MOESM6_ESM.xlsx-Figure_1a-Figure_1a
Caption: Source Data

Genes (1378): ATP4B HOXA4 MRPS24 ADARB2 SARS2 KIF18B LHX2 NRXN1 PAX5 ANGPT4 MPPED2 AP3B2 EPHB1 UPP2 HSD11B1L SYP SRRM4 TRIM72 EGF FSD1L TUBB2B PPP4R4 DLX6 TESPA1 HCN2 CHRD TTC36 NPIPA3 MAOB PCDHB5 MANEAL RAB27B MACROD2 ELAPOR2 MARCHF4 GDPD4 HOXD11 VWC2L SLC9C1 KIF5A CCDC177 COLEC11 HPCA PNPLA5 SLC4A8 NLRP8 LETM2 ST20-MTHFS PDZK1 PPP2R2B KCNE2 FAM163A SHD HLF ZNF713 CIB4 FOXN4 PROM1 TPBGL ICA1L TMEM176B PSCA GPR83 TMEM191B THPO STAG3 ZNF223 FST KCNH3 PTCHD4 CDK5R1 PTPRH ATOH7 RPH3AL NAGS RASL10B GAS2L3 HCN3 PSD PHYHIPL GPR6 SYT1 AHSG PER3 PAK3 PROX1 BLM RXFP4 KIRREL3 IL17C VCX2 FOXD3 PDZD7 TGFBR3L CCDC33 MTCL3 KLHL14 GRP EML6 CPNE9 ZBTB8B SPAG11A AMER2 STK31 SEZ6 PANK1 TMEM198 HSPB9 CHN2 HS3ST1 TUBB8 YBX2 GTF2H4 KCNMB2 FBXL2 HEY1 AKR7A3 WFIKKN1 IQGAP3 ADAMTS18 MYT1 CATSPERQ MLXIPL CIT EPHA10 GATD3 CAPZA3 KRT73 GRM4 TCP10L ABCC2 A3GALT2 KCNK16 ACOT11 BRSK1 ACBD7 FLRT3 NKX3-1 CHRM5 DSCAM TMEM61 MAMSTR SLC9A2 ZNF711 NAV2 ITPKA UBE2QL1 PLS1 NRSN1 HRH3 STEAP2 FUT2 KHK PDZD4 TRIM67 RTN2 GSTA3 SHISA2 SCN11A NRIP3 DNAJB13 CATSPERE BEND7 GPR37L1 DNAJC6 ANXA3 CLVS1 RTN4RL2 ZIC5 FGF1 MTUS2 LRRC34 TNFRSF11B PTPRN RPS4Y2 OR8D1 ISLR2 BSND DBNDD2 TSPEAR SPSB3 SCHIP1 CAMK2B KIAA1549L MCOLN3 HGFAC FAM151A ELAVL2 ETV1 CRIP3 SLC29A4 ABCG8 DEFB103A ADD2 TTLL2 RET GNB5 LRRC4C AGBL4 DRD2 A2ML1 NMU CHRM1 RUNDC3A NPAS3 DLK1 GNAO1 RPRM IRAK1BP1 RIMKLA CIMIP5 NCAM1 SCGN TRPS1 SKIDA1 C1QL3 ADAMTS3 ST18 CCDC178 FOLH1 FAXC TUBB8B PIF1 SH2D6 CPNE4 ZNF165 CFAP251 LINGO2 GOLGA6L7 SYN3 UCN3 A1BG ATP6V1G2 CNGA4 LEFTY1 MYO7A LHFPL5 NPPB NOTUM CHRNB2 CCNA1 VGF KLK2 ZDHHC11B TARP INHBE CELSR3 SOX11 OTX2 PABPC1L2B TAAR1 BCAS1 CRTAC1 KIF6 SLC7A9 TMEM178B CHRNA2 PROC TIAM1 ACSBG2 ARSL KCNS2 CALCB CENPA MAP6 ERFE RIBC2 ALOX15 CKMT1A HS3ST6 AGPAT4 BRINP2 CA11 ACVR1C ARHGEF28 BCL2L10 VN1R1 CSMD2 RAB9B ALDH3B2 MCF2L2 C1QTNF2 BEND5 HSPA2 B3GAT2 SMOC1 KLK4 SLCO1A2 CD68 MSX2 C1QTNF4 COL6A6 BPIFA1 ULBP1 LGALS12 FEZF2 CDIN1 GCM1 CUZD1 TMEM132D CFAP20DC C13orf42 AK7 SLC18A1 UNC13A KIF14 UPK3A ADAMTS6 NHS KRTAP5-3 BMAL2 AGRP BTBD17 NPTX1 PRB3 SEPTIN3 TPGS1 RASA4 CAMK1D PIK3R2 GRM3 TNN BMPER CNTNAP2 SOX1 APOM TMPRSS7 NTF3 EPHB2 PLA2G12B KIF4B MYCN FAM149A AFP KHDC1 CDKN2A HHATL CHRNB1 INSM2 CFAP221 DNAI2 AKAIN1 TRPM5 SLCO3A1 AMDHD1 PRG4 UGT8 FXYD6 MEP1B KRABD2 SLC6A1 CABP7 ASXL3 HRK P2RX6 NEUROG2 GPX2 INSM1 NEUROG3 TMPRSS3 FMO5 HCRTR1 KIF23 HSD17B3 LDHC SNAP25 KCNG1 CPT1C NGB KCNK17 KIF18A GBX1 DAND5 GPR39 GBP7 FOXD2 CD28 B3GALT5 RAB39A RHBDL3 PCSK1 DYNC1I1 PMFBP1 HOXC9 GCK TMEM63C ELAVL3 AMER3 ATP2B2 SRGAP1 GJC3 SCG3 CA8 SPSB4 KLHL29 NR6A1 EVA1A EPHA8 TAS2R10 ADRA1B FOXL2NB ARK2C NXF2B MARCHF10 ATP8A2 THSD7A TOX ROPN1B AK9 CA10 LRRC74B CHD5 RFX2 CEP152 SLC35D3 NOS1AP SMIM45 NOTCH2NLA EIF4E1B RGPD5 RASSF6 PAK5 GRIN2D AURKC NAALADL1 CA5A CBY2 PSPN INA MTNR1B KCND3 PCSK2 CALHM1 RTN4R KCNC1 NPAS4 SAXO5 SPATA46 RTP2 CNDP1 ARHGAP40 KCNJ3 CDCA2 ETV5 SH3GL2 KIF19 PHF19 CRMP1 FIGNL2 KCNH6 DIRAS2 ZPLD1 C14orf132 UNC93A TRIM50 CNGA3 GRAMD2A ASIC2 ARHGAP28 HDGFL1 SV2A TMEM35A NEURL1 TM6SF2 KIFC1 NYAP1 SPAG11B DAO ETV2 PROZ KCNF1 TMEM270 IL37 KRTAP20-4 TEKT2 TTLL13 DEMA1 ASGR1 SOX5 EGR4 TAL2 PLGLB1 RBP1 NRL CEL KIAA0408 CCDC148 CHRDL2 SRRM3 EID2B TMPRSS6 CGB1 KRTAP10-11 RAPGEF4 TNR PTPRD HES6 CLYBL DAPL1 NSG2 SIX2 RIPPLY3 C11orf16 NDC80 ELAVL4 SPMIP6 SMIM17 CTXN2 PCSK1N NME9 KNL1 LGR5 XCL1 L1CAM CAMK2N2 PCDHB1 TLCD3B DBX1 STRA6 RGS13 NAP1L2 UNC80 FBXO15 SGSM1 C11orf52 NEB GPR148 ZNF23 PTGER2 MAGIX USH1C NKX2-3 PRPH STRIP2 AKNAD1 ENTPD8 HOXB7 TUBB3 CFAP65 ADAMTSL1 PDX1 KIRREL2 TLE6 SNPH STXBP5L KCNK12 TRMT9B CCL24 FGF17 ACAD11 CFHR4 DNAJC28 PRSS3 GABBR2 GRIK3 SELENOV DNALI1 PCDHB6 KIF1A ZDHHC22 NR1I2 KIF17 MSMB HOXC5 ESRRB GRB14 UCHL1 OGDHL SULT4A1 TCP11X1 MFSD2A CRHR2 ACRV1 PIH1D2 RAB4B ACOT12 TVP23C-CDRT4 CADPS RIMS2 HEPACAM2 MYO15A SYNPR DUSP26 LGI2 SPC25 ZNF367 DHRS9 C12orf56 ZNF540 NANOS3 GOLGA6B FBLL1 CHGB REEP1 ULBP2 MYO3B SCN1A TSPAN12 HOXD8 REEP2 MKRN3 NELL1 LRFN2 SKA1 EFNB3 CEP55 SSUH2 DEPDC1B TLX1 GLS2 KCNA4 DEFB103B CKAP2L RGS9 AADAC PPARGC1A ANO3 NMNAT2 LEMD1 TP73 PAK6 TMEM191C IL22RA1 MPPED1 SPATA6L GABRR1 SYNGR3 GPC5 TAAR8 TNFRSF25 DLL3 RIT2 RGS8 NPM2 CFHR3 SV2B MCHR1 VWA5B2 NR0B2 KCNH2 CHEK1 PPP1R36 RTL9 FAM131C ZAR1 DDX25 ARHGEF39 ERLN CFAP61 AR CEACAM7 MMP23B PDE6A DCAF8L1 COQ10A KCNT1 CACNA1A ROR2 CAVIN4 NOD2 CFHR5 PEG10 KCNG3 DCX FGF14 SOWAHA TMEM169 BUB1B-PAK6 CYP11A1 NRG1 TIGD3 GPR173 KRT72 GOLGA6A DBH NRXN3 ADGRL3 ARC BEST3 HMSD CCER2 STMN2 ZFHX2 TSHZ2 TMEM171 TMEM176A C1QL4 CDKN2C DPYSL5 CHGA FGF9 KLHDC8A MEX3B RIC3 LCT OTP STARD9 HTR3A ABCG5 LRRC10B KIAA2012 SCN9A CHRNA7 NCAN SLC16A12 F13B STRC CEND1 TCERG1L NOVA1 SATL1 LOXL4 TMEM74 CYP2C8 GRIN2C CELF4 HOXB4 WFDC2 CYP4F8 MYT1L FBXO43 DNM1 DENND2A TMEM121B SIX3 ADCY1 SLC6A5 LCN15 SLIT1 PTGER1 XKR7 CCKBR INSRR MAST1 ABLIM2 ONECUT2 CORO2B S100P DNLZ SHOX2 CEP41 CDCA7L ASCL1 GAP43 DISP2 CCNP KCNJ6 VIL1 SYN1 KIF26B RAB3C NPAS1 DEUP1 ERICH3 CCDC188 OSBPL6 SOAT2 IL31RA VWA5A MMP12 CHRNA3 SCG2 MORN3 APBA1 C20orf203 CDK5R2 NOL4 FAM184A HMX3 LINC02798 KCNH4 SRARP RGS7 CDHR2 SIDT1 ABCA10 SCN3A KCTD19 SNX15 FREY1 CEMIP SYT13 SLC8A1 BAALC GRIK2 SLC38A3 STXBP1 CXXC4 KLF12 SNCB KCTD14 RUNDC3B CEP126 GVQW3 CPA2 COCH PCLO WDR62 BRINP1 POMC TMTC1 FRMPD1 SCGB2B2 TMEM17 SEMA6D SHC3 ACP3 RNFT2 KISS1R SPC24 ATRIP CABP1 F12 SLC12A5 DSCAML1 AURKB MDGA1 SLC7A4 PALM2AKAP2 ZNF709 TEX38 EFR3B ZNF20 FAM24B C4orf50 MAGEA2B FAM81A PYGO1 TTC9B BCO2 PCDH8 OTOP3 XKR5 GRID1 B3GALT2 ANKS1B BFSP1 CIROZ SMIM28 STK33 KRTAP5-5 CCDC81 LYPD5 RYR2 CACNA1S SLC36A4 URGCP-MRPS24 RPS10-NUDT3 C2CD4A NPPA IGFL4 ODAD3 SOHLH1 RUNX1T1 PDE4C LYPD1 KRTAP5-1 MYLK2 GBX2 KLHL3 GLOD5 TMPRSS2 ADAM22 VCX SLC22A7 ACMSD TEX101 CARMIL2 TIPE1 RDM1 ZSWIM5 RNF183 WSCD1 SLC5A9 GPR142 SYNGR4 EMX1 HMX2 ADORA2A CHRM4 KLHL32 FEZF1 NDRG4 PCDHA11 TFAP2B HASPIN C19orf73 ESPL1 SPTBN4 RANBP3L MIA CER1 SARDH ILDR2 NAT16 LRRIQ3 ST6GAL2 SCN2A SLC16A11 BEAN1 CAND2 GCHFR RADIL SYCE2 CLDN9 OR8D2 ACSM1 UMODL1 RGL3 HABP2 SLC18A3 ZNF546 SBK3 IGSF22 STX1A MATN1 ISL1 NIM1K ASCL5 AGMO SLC7A13 GPR3 GPC6 CPLX2 ZNF334 STMND1 CSRNP3 MYBPH AOC1 TEKT3 C10orf67 FITM1 RHEBL1 NGF CNIH2 ID4 KLK3 CNKSR3 SPDEF MYL7 NPC1L1 GPRIN1 LIPG SCAMP5 SLC35G2 SVOP FBXW12 SLC6A17 FAM163B TMIE RAD54L OXCT2 GOLGA7B ADAMTS14 ASPDH CDC25C C2orf15 ZNF488 ALDH8A1 RSPH14 INPP1 COX6B2 NRTN RSPH9 MAP10 SCRT1 GHRH NKX2-2 TRIM55 DRP2 PRR18 FGF12 HDX PLEKHG5 ADGRB2 RIMBP2 KCND2 ST8SIA1 KCNK10 VWA7 HAMP MEIOC LMO3 NRCAM NOTCH2NLC HOXD12 SYCE3 KCNK3 HOXB13 MASP2 RTN1 SMCO2 CNTF SCG5 GAD1 ABCC8 ZFR2 F7 HCRT EFCAB8 PTGES3L EPN3 SLC4A11 KCNH7 MAP2 SBK2 CPA5 CGA DLG2 NEUROD1 POPDC3 TMSB15B C1QL1 C2orf66 CDKL2 KRTAP5-2 APLP1 NAT8 CYP2B6 TOX3 MELTF DUSP19 ABCB4 USP2 MST1R CNTNAP5 LRTM3 SLC38A11 MGAT5B GPR19 LMX1A MMP24 JSRP1 HSD17B13 FOXO6 ZNF726 CIMIP2A GGH RAB41 GRK1 PRDM15 CIMAP1C TAT CDON AVPR1B RGS17 RTKN2 SPX PGBDF FXYD2 POTEH RTBDN CACNA2D1 OR8A1 HOXD3 SLFNL1 TRPV6 ADORA1 TMC2 SYCP2L TBX6 IAPP KCNH8 SEMA5B LYPD6 IL17RB DTNA TMEM151A HOXA1 SLC15A5 LZTS3 PGAP1 HAUS8 RGS4 DRAXIN NKX2-1 KCNB2 ATP6V1B1 UPB1 TAGLN3 RNF186 PLPPR1 JAKMIP1 SOX2 ADRA2B HCN4 SLC39A5 KANK4 RTL1 CRYBA2 CFHR1 CADM2 KLHL41 APELA PTTG1 FAM161A GALNT14 FREM1 DDC CFAP210 ASTN1 SDK1 IL36G PDXP MTCL1 TTBK1 MYBPC1 KIAA0319 TFR2 MSL3B C1QL2 UNC79 SLCO5A1 GTSE1 AGT SIGLEC15 CBY3 PRELID3A LZTS1 AKAP6 DRC8 C8G SHF TRIM73 SYT4 SCN8A SOBP PLCD4 PLXNA2 NTN3 SCGB2A1 VSIG8 ZIC2 ATP1A3 CRACD ASPM TECTA ADCYAP1 HOXC10 ST8SIA3 RIIAD1 GFY ZNF625 CLSPN SLC17A8 H2AP SCUBE3 DPF1 KIAA1614 PIPOX CCDC38 C11orf97 PTRH1 PRMT8 GRM8 BCAN SLC17A4 CFAP57 SLC17A1 CORT OPRD1 UTS2R IGDCC3 SKOR1 LMO1 FAM171A2 MRAP2 LRRC53 CIB2 DKKL1 CDH6 VAT1L C1QTNF9 USH2A PGBD5 UNC5CL ENAM LY6H JAKMIP2 IGSF1 C10orf95 MGAT4C THRB TRIM9 POU4F3 TMEM139 TENM4 TMEM163 CDCP2 SPEG ZNF853 B3GAT1 KCNC4 TNFRSF11A LRRC66 FOXA2 TSPAN11 SYT11 ANKRD35 SYNPO2L KCNK9 DNER PNMA2 FNDC5 ELOVL2 PSTPIP2 PBX4 SLC5A12 AGBL2 COL22A1 TMEM151B GPR12 E2F7 HOXB3 AMIGO2 ETV4 CFAP74 PLEKHH2 COLEC12 GPR153 NR0B1 MAGEA9B SPTB RCOR2 ESRRG OVOL3 OR51A7 NEK2 CHRNA1 SLC7A14 NMUR2 LOC730098 VTN SMC1B PLEKHS1 MDP1 HUNK SMPD3 HOXD4 GDPD2 FABP12 MPP2 STPG3 ALLC CACNA1E AKR7L MAGEA2 NUF2 STOX1 MLIP POPDC1 HOXA2 LRRIQ4 KSR2 PAX6 PPP1R1C ALDH1A3 MEIOB ASB4 DEPDC1 ABCG4 CDH18 TRIM46 LRRC10 TP53TG3 RND2 BEX1 CHST1 C2CD4C LAMB4 DISP3 C11orf98 SH2D7 DUSP4 UNC5A ZNF705D SYT5 KCNH5 NKAIN2 SLITRK3 ATCAY DUSP9 FIMP1 ANGPTL6 OPHN1 PRR36 UCP3 NKX2-8 CELF3 MAG FGF21 FSD1 EFCAB5 GPLD1 KIT PROKR1 TMEM240 ZACN RPS6KL1 RIPPLY2 FRMD5 B4GALNT1 IGSF10 IGFBPL1 CWH43 C10orf62 CKMT1B CATSPERB RSPH10B GPR137C CCDC74B NDST4 FMN2 ITIH2 PPM1N CCDC150 ANKRD65 NACAD KCNB1 CA14 LHFPL7 LMAN1L SEMA4A MIF DLGAP3 RGS16 PLCXD2 CDK18 CARMIL3 H2AC1 DGKB E2F8 SLC4A10 PHACTR3 TP53TG5 CCDC187 CIMIP2C TFF3 KCNMB3 TERT GNRH2 H2BC1 SLC38A8 DCDC2 SALL1 MTMR7 FOXD1 ITPRID1 FOXE3 ANK2 GNG4 TFAP2C OR8G5 GCGR ARHGAP11A CENPS-CORT PIMREG PRAC1 LBX2 ZNF774 PPM1E COLEC10 ACTL6B ASPHD1 BRME1 CAPN12 C6orf141 TPH1 C8orf34 CAPN9 PWP2 LRP4 BSN CALCA CPA6 HOXC8 PAH MARCHF11
Column: 41467_2023_43676_MOESM6_ESM.xlsx-Figure_1a-Unnamed_4
Caption: Source Data

Genes (1979): DPYSL3 IDO1 RIMKLB CNTFR PLXND1 KRT83 SLCO3A1 EDNRA PDGFRL A3GALT2 ZBP1 FAIM2 SH3D19 PREX1 CHGA EDN1 PXDN GSDMA DNAI2 MAP3K15 TLR2 C3orf52 IL17RD SLPI CYP2J2 LRP11 ZNF354C ZBTB8B F3 SCIN DBN1 RSAD2 EML5 GAS1 LRRC8B IGF2BP3 SLC34A2 SLC6A9 BSN DCLK2 PRTG SERPINB11 TPRG1 CPA4 POMC ITGA6 SRD5A2 CLSTN2 ATP6V0E2 KCNT1 FA2H TCF24 PRSS23 ADAMTSL3 PGF CFAP47 ZG16 PLXDC2 EMP1 IFNK TBC1D30 KCNQ2 CAP2 ADCK1 SLC12A8 SBK2 DNAJB13 SOAT1 LYPD2 RPRM COLEC12 ANXA8L1 SLC16A9 C1orf226 KRTAP3-2 LRRC4C SMAD6 DCAF12L1 TNFRSF11A PIRT PODXL2 MAPK8IP1 SLC27A3 CDHR5 HS3ST1 RNF39 CBX6 NT5E MKX VSIG10L SNCA CNTN1 MYH10 RTL6 TFPI SLC9A7 CBS ARHGEF38 DDO SRRM3 MMP24 ST18 ZNF25 RHOJ CDK5R2 PRSS27 SCUBE1 INHBB PGAP6 VCAN WDR89 GSPT2 FGD6 MCOLN2 LMTK1 SORT1 SYT13 ATP1B1 KCND1 CNTNAP2 ADAM11 TPT1 GGT1 ADCY1 TMEM229A SYT11 HHEX CHODL NUP210 NRG2 SORBS1 UTP20 HRH3 LRRN3 RERG UCHL1 ENOX1 ADCY2 MED24 AIF1 TNF PDGFD RASGRP1 GPA33 HAS3 GAD1 PIR KRT79 CACNA1H SOD3 ZEB1 CHST3 PKD1L3 VWF TRPM3 TUBG2 RPLP0 DLEC1 CREB3L4 HS3ST3B1 UBC PPP1R1B GRAMD2B CLDN11 SLAIN1 GPT ENTPD8 FAM178B WNT11 FIGN LHFPL4 EFNA2 BCL6B DTNA CA5B KIRREL2 SPRR1B DPYSL5 SHANK2 BTG4 TESC MORC1 UBTD2 FOXC1 PRKD1 KCNK16 TMEM184C HPN MYO5C MPZL1 LMO7 FBXO44 GPRIN1 GUK1 LGR5 COL27A1 ST8SIA1 CDH4 CRMP1 OBSCN FSTL5 MICB CALML3 HEPACAM2 DEGS2 ZNF711 COL4A5 NRN1 ARL4D GPR83 MUC13 CYBA PLA2R1 LHFPL1 MAL GRID2 ALOXE3 MESP2 RGS17 HIPK4 RUNX2 GDAP1 IKZF1 ZFP2 PTGS1 TMEM45A ARHGAP10 PEG3 PM20D2 ANTXR1 XKR5 BRSK1 BIN2 TMIE OLFML2A PWWP3B ACTA1 PDXK NCOA7 KRTAP17-1 RASL10A MCHR1 GADD45G KCNB2 ONECUT2 ISG15 ATP8A2 TXK PCDHGB2 ELAVL2 PKDCC CMTM8 CHIT1 ARHGAP44 MYH7B FOLR1 SCNN1A PTPRR PDE3B GC RAI2 CSF1R FOXA2 CA10 KLF8 BEX2 SCG2 PRR16 DAPK2 IDO2 KCNN1 SLURP1 ADCY9 RGS4 CPT1C RASSF2 CXXC4 PHYHIP DENND2C DNAJC22 SLC7A11 KIF5C DUSP3 ARG2 ASTN2 SANBR CFH FGFR3 CTNNA2 GNG2 GPR68 DAPL1 DNAJC27 MYB DIPK1A RNF183 INSC STK32C VEGFA SERPINA3 NIPAL1 RHBG MGST1 SCAMP5 LRRC3B RUNDC3B RICTOR LPO CAST IL6R ZNF250 RHOBTB3 TET1 PKP1 SLC16A11 SYCN SLC1A3 RGS20 SHC2 SLC2A10 PLA2G2F IRF5 TSPAN15 LBP GYG1 GGT7 EMB CLU NCCRP1 PAK3 MME PTGDS ZFHX4 ARHGDIG TTC8 NEUROG3 HSD17B4 SMAD9 FKBP5 BCAS1 FXYD4 ASB16 GAL3ST4 BAIAP3 MYOM2 BTBD3 RAB36 KCNH8 SFRP2 MFSD2A DPF1 MAN1C1 MOXD1 ZNF704 FCN1 TRIM5 CEACAM19 KIT SRGAP3 RHOV POU2AF1 DLL3 CLEC11A NLGN1 HLF SLC10A2 SMPD3 HNF4A PCOLCE C1QTNF1 CCDC68 MUC21 HYAL1 SNCB SGPP2 AIF1L PTGDR PCLO NPTX1 LY75 KLK10 LRMDA DTX4 JCAD ARHGEF26 SPACA4 ARMCX2 NKAIN1 CELSR3 KLHL3 ECSCR EPGN MTUS2 HAVCR2 EFR3B SDR42E1 SCG3 SPRY1 LY6G6C TMEM154 DISP2 ATP4A MATN2 PLCXD3 ST6GALNAC2 APLP1 NFIL3 KLF15 TRMT61A FZD9 NFE2L3 POU3F4 PHYHIPL KSR1 IGFBP2 DMXL2 MGAT4B SNPH ARMCX1 UST KCNJ2 NID2 AMPH PDE3A MXD1 APLN SUSD4 ABCA13 WSCD1 PLXNB3 TBC1D21 ZDHHC2 KIF5A GPR27 PKIB RASL11A SOX21 RAB11FIP4 LCN2 KRT6B STEAP4 SYTL1 CHN2 GAB2 SYT1 CACNA1A ZNF449 PDCD1LG2 PRSS41 CLCA1 CCDC163 FXYD6 FABP2 NFKBID VSIG8 MGST2 AQP2 SARM1 FADS6 SPMIP3 BID FBXO17 SLC35D3 PRDM1 ATOH1 PLAC1 ILDR1 PDZRN4 S100A6 EFS TDRKH TMEM200B CDC25B ADA PLCB1 SEMA6C OSBPL3 TWIST2 NCAM2 ITIH2 RAB37 CDK14 SPINK4 LYNX1 RAP1GAP2 B3GNT6 NEFH SBK1 RPL13A TNFSF15 SACK1F RND1 BHLHA15 FAM20C CXCR4 NALF2 SH2D7 CYP3A7 KCNE3 GPR158 CELF3 TMPRSS11D DOCK2 ST6GALNAC3 STAC2 AGMO ASCL1 TMEM40 MTFP1 RNF144A ALDH7A1 MEX3A CHST7 GLT8D2 AQP5 ATP6V1B1 GLIPR1 RNF144B RIMKLA AKAP19 GIPC2 ATP6V0D2 CLIC3 ZC4H2 MCUB KRT80 FAM110B GSTK1 CD40 TUBB2B CIB2 PDE2A SPOCK2 FFAR2 C16orf96 TMEM117 MT3 FTL DPP4 TEAD2 FAAH MST1 ZNF467 RPL39 ROM1 DHTKD1 GPR155 ISL2 SRCIN1 TF SLC22A1 ATCAY PDLIM4 GNA15 N4BP2L1 JAKMIP1 LPAR1 PHF1 SHISA7 RDM1 GKAP1 CHST9 AHI1 ADAM28 BCAM DDAH1 CXCL11 EFNA1 PGBDF SPIN4 ABI3 SLC39A11 UGT2B10 LMO1 TMC5 FOXP2 KIF17 B4GALNT2 ZNF786 AGER PCDH20 ZSCAN18 KLK6 ABCB4 IL23A MXRA8 CRYBG3 FAT3 ADAP1 CDH13 PLAC8 TSPAN32 CFAP20DC CNTNAP1 VIPR1 ARHGAP6 IGDCC4 SLC4A9 CD274 FBXL16 SVOP PROC JPH4 SLC38A11 KRT5 FES ADRA2A PTGER4 WNT10A MR1 ZDHHC23 DDC BBLN SPON2 MYL7 MED12L FOXQ1 CCDC92 KCNH6 CD74 ZNF773 C1orf56 RNF112 NEURL1 MMP3 ACVRL1 RUNX1T1 RGS10 LPL SLC6A15 GBP6 SULF2 NKD1 IGFALS CRYBA2 CD200 WHRN MORN4 NOXA1 PPM1H ARSG GPR161 SYT8 TFF3 BMP8B SYT7 GRAMD1B YPEL1 CYP2F1 HAL MYT1 ACOD1 FHDC1 NCKAP5 PCDHGB1 C12orf56 CSF1 C8orf34 CABP1 HMGCS2 NUDT11 BST2 HSBP1L1 CXCL9 NRIP3 GPR12 SP110 GCNT3 AIFM3 SHFL KIF26A PADI1 ST8SIA5 ACOT6 PCDH17 ATP2B2 SLC22A4 TOX2 HOXB7 NEK6 AGA RAMP1 ZNF618 TRPV4 OTOP1 SEMA4B BMP2 ADAMTS3 LYPD3 HPDL CITED4 C19orf33 ACSS1 BDNF RASGRP4 TBX6 SYN2 CCDC39 PIK3R3 TSPYL4 SDHAF1 SLC38A1 CPN1 PRR15L CAMK2B FOXD2 SLC14A1 GULP1 GDPD2 MCAM ASRGL1 EEF1A2 KCNB1 NDN DGKH CRISPLD2 PCDH9 AMOT GCNT1 KCNMA1 OTUD7A RAPGEFL1 SULT4A1 HEY1 SPATS2L FOXO6 PLS1 HOXA2 TMEM266 SLC16A12 BTG1 LGALS1 PLXNA3 MAMDC2 PSMB8 SLC5A8 THG1L METRNL KLHDC7A GABRE SCRT1 UPP1 ANKRD33B SYNE1 VIL1 PRRG3 GATM TNXB CMYA5 SACK1E MFNG CACNA1B RAB3C NAIP ACSBG1 MANSC1 ADAMTS4 RBM24 DMRT2 EZH1 PLA1A EGR3 RTL5 PRICKLE3 DMD ENTREP2 LMCD1 ADH7 KCNK6 S100A14 DHDH C6orf15 CYP27A1 SNTA1 CYP2U1 SFTPD TMEM212 STC2 STMN3 STAC S1PR5 STC1 ANKRD35 MYO7A ARL14 HPD NFASC TGFB1I1 GPC6 AQP3 PSCA NOVA2 COL14A1 DPH1 AADACL3 FETUB SAMD14 GSTA2 APBB1IP SMPDL3A SNAP91 MRGPRX1 PRKAA2 INSM1 JAKMIP2 SYT3 KCNN2 ALDH3A1 PCDH18 SEMA4C ADORA2A ARHGAP26 LEMD1 SIM2 PPP2R2C NAP1L2 RTL8B S100A2 NME1 C15orf62 CDX2 CFB ME2 GNAZ SNAP25 GRIA3 ESD RAB26 SOWAHA TSHZ3 RHBDL2 CRNN GPRASP3 PIGA IGFBP4 BEND7 SGPP1 PDIA2 KIRREL3 KLK13 SLC7A7 FAM3C PPM1E SLC44A2 SLC1A2 NECTIN4 CDYL2 GAS2 SNX20 NRK TRIM67 KCNK3 NGF KHNYN SLC26A2 TBC1D4 XYLT1 ACOT7 ERC2 ROR1 KCNJ3 ABCA12 TRO BRSK2 OAF YPEL3 CAPN9 CCNJL CHCHD10 RSPH1 SLC6A7 GPR132 ADAMTS17 PAPSS2 OR5M3 POLD4 KCTD12 EML3 PARD3B CYP4F22 RPL3 MIGA1 HOXA4 RGS2 REC8 SIK1 KCNQ5 CDK5R1 HOXA3 DOK7 PPM1L WNT3A HOXB8 PTPRU DNER HDDC3 KLF12 BHLHE22 WNT16 SEMA5A PDZD2 PRDM16 SEPHS2 CLK1 KCNQ4 GMFG MAFF QSOX1 SPDEF PCDHB3 GABBR2 SDC2 CADPS CRCT1 PRLR KRT13 SCN5A FMO1 SLC35F3 LHFPL2 RTL3 FAM174B HS3ST3A1 LRRIQ1 CDC42EP3 TOX PRELID3A PDE4C ELF5 HMGA1 ZDHHC14 LOXL2 LHPP KCNK7 MOB3B CLDN10 BAMBI TEKT5 LAMA3 CADPS2 VASH2 GSTT2 APCDD1 CADM2 PPP4R4 PCOLCE2 RGN CLSTN3 NME4 PYROXD2 DCLK1 SERPINE2 APOBR CHRNB1 GRK3 MUC2 PPP1R3C DISC1 UGT1A1 S100A8 CXCL13 AJM1 RAI14 GFPT2 PLEKHG4 MYCN PTPRN2 ANKRD37 SERPINI1 CD300LB DGKA CACNG4 SV2C ADH1C KLF4 SEMA3E CLIP4 CMPK2 CDH2 FAM25C CST6 CXCL2 WASF1 ATP8B2 KCNJ14 MEIS2 SHISA2 GOLT1A CBFA2T3 MGP PCSK1 GFOD1 CLCF1 MACROD2 KIAA0040 KLF2 GNRH1 PKD2L1 PFN2 B3GALT5 PTPRD KRT23 TRIL MMP7 GUCY2C MAGEH1 CECR2 EPHX3 HDAC9 CHGB HTR6 ITGA8 DOCK6 GRIA2 MXD4 THSD4 ALDH1B1 TMEFF1 FIBIN B3GNT5 SLC2A12 LIN28A SMOC2 TMEM267 LST1 ABCA5 TRIM10 DMBT1 RIMS2 TENT5C EDAR SEZ6L2 APBB1 MIIP TMEM144 PRB1 COMTD1 PLSCR4 ARHGAP45 GLYCTK RNF150 SRL IVL ADRA1D SPSB4 SCN11A ABHD15 PEX5L KLK11 HEPH ABHD12 PITX2 ALDH1L1 GSTT1 MSI1 NKX2-8 TRIM31 PNPLA3 ARMCX3 PRRT4 AEN TMBIM1 SLC19A1 FRMD3 PKNOX2 CXCL10 MX2 ESRRG DNASE1L1 SLC13A2 FMN2 TRIM36 NNT GPR35 TRIM46 VGF ASB11 PER3 STYK1 ANKRD2 RUNDC3A KRTDAP ALDH3B1 TMEM130 NRXN1 CD300C BMPR1B HIC1 C17orf58 EML1 PNLIPRP1 OOEP PLXNA2 GRIK2 SLC39A14 SNTB1 GSTO1 SLC2A5 CXCL1 TTYH3 FABP6 PIM1 HMGA2 KCNV2 HES2 MYO7B FAM107A TBC1D9 C3orf80 MCTP1 SYNC FHAD1 LRCH2 FMOD SV2A ITGB8 SLC16A6 DENND1A KANK4 ACE FGF1 ATP2A3 TSPO TCEA3 PDCD5 TRIM66 CIB3 CD68 MAPKAPK3 EPS8L3 ELMO1 CNNM1 USP2 CTSF FYN SLC25A23 GSTA5 PORCN TBC1D16 CXCL14 TRPC4 KRTAP1-1 HCN3 LGR6 C1orf115 MRC1 GATA6 ZNF518B GREB1 CCNB1IP1 NCEH1 CDHR1 C1QTNF12 PRR9 RUBCNL SLC8A1 TAMALIN SERPINB8 MMP17 CTSE ZFP30 C1orf216 HLA-A TNFSF9 SLC25A43 CCL5 NR3C2 P2RY1 AMZ1 MSX1 COL5A1 ELAVL4 DBP RPH3AL MUC20 EXPH5 PRSS35 NSG2 WNT9A TIPE3 KCNK4 STAG3 PROKR1 BACE2 AKAP8L TMPRSS11F SLC25A47 NETO2 FMO2 RIMBP2 CCDC85A TMPRSS6 KCNIP3 NR1D2 LRRC10B PDGFC SYP PDIA5 ACTN2 OSBPL7 SARDH APOF SLC7A4 HOPX PROX1 TMEM47 TMC7 TFCP2L1 PTPRT GOLIM4 SESN3 HP NEMP2 DOCK8 ANXA13 FSD1L SPOCK1 UEVLD KCNH3 NTS CREB3L1 NOXO1 SLC46A1 LTF TACSTD2 APOBEC3B TMEM44 KCNS3 C9orf152 PODXL TMEM132B TEX15 MYRIP SLC15A1 SLITRK6 LIMCH1 PITX1 PPARA SHLD1 GALNT17 ABCC4 CDA MMP11 CARMIL3 E2F2 STX11 LHFPL7 ADAMTS6 CLDN23 RBM20 DOC2B PELI2 PRUNE2 VIM CASR ITGA9 ANXA7 CCL7 RHBDD2 BICC1 CHST4 KANK1 SAA1 CPLX2 PEAR1 TCF7L1 ARRB1 KLHL32 SLC9A4 SLC18A1 SCML2 UGT8 SLC39A2 ZNF287 AHR PYCARD CCRL2 ANKRD22 GNAI1 CELA1 ELOVL4 CHRM3 SHROOM1 SLC12A2 CDH17 MMP28 AS3MT SCEL C6orf141 ITGA5 TMEM45B GPR25 DIRAS2 TMPRSS11E DMRTA2 PAMR1 CSGALNACT1 CATSPER4 IKZF2 ADAMTSL5 ANO3 AFF3 PTPRN CLIP3 MPP3 PSAPL1 PCDHB5 NOTUM SOBP ETV1 SYT5 PIK3AP1 MUC4 HS6ST2 TBKBP1 CACNA2D3 SLC5A5 GJB5 SPRY4 DDIT4L NXPH3 MEF2C ENTPD2 NIPSNAP1 COL3A1 DDX60 ALOX15 NEURL3 KCNJ15 PROS1 SLC15A2 FAM3B DACH1 CHPT1 GLIS1 LGALS9 CYP4F8 HGFAC VEGFC AP3B2 DNA2 FLRT1 SDSL TP63 CGREF1 SLC39A8 GPNMB RBMS3 FNDC5 GALNT5 RRAGD GABRB3 ANPEP EDIL3 NECTIN3 RGS8 ERO1A GGN TMPRSS13 IL7 ARLN S100A4 LMO2 TTC9 VWA2 TBX1 C1orf21 SLC16A10 GNA14 RASD2 SOX11 ARMC3 GCA FAM124A CACNA1E ADAMTS1 SH3GL2 WNT4 BCL11A CFAP119 TRPC1 NACAD NTN5 ABLIM3 FOXG1 DCN HSPB1 PNMA8B BEX4 TTLL6 TAFA2 ADAMTS9 PITPNM3 LCP1 GBP4 SLFN13 CSMD3 FAT4 KIF1A SLC17A7 KRT20 SLC45A1 PDE1C AQP4 CRYAB ELAVL3 ZCCHC24 LYRM7 RUSC2 PLEKHG6 KRT7 DSG3 TNFRSF9 MIA2 PYGL TAFA5 INA GNMT UBD WNK2 PRDM11 RPN2 RAB40B SLC29A4 ADAMTS5 NOS2 TGM2 MYH7 HCN1 NCAN ABLIM1 EPHA5 CBLN1 FYB1 ADORA1 FKBP11 LRRC31 RAMP3 PLAG1 BPGM ADH6 GALNTL6 GLTP CWH43 WDR6 FAM3D GPC2 GNGT2 MST1R MALL ADARB1 C5orf46 SLC41A3 GLP2R LRRC4 TIMP4 TRIM47 C2orf81 CDH18 FMO5 BEX1 MICAL1 SOCS2 CHD5 SLC34A1 DLK2 RASA4 GNG4 GGT5 NR1D1 TCERG1L HPSE FBXO2 HGF ACOX2 CA2 KIAA1755 MDGA2 ALOX12 TTPA ELAPOR1 IGSF9B GPX6 MXRA7 ISX PAQR5 TMCO4 SETBP1 P2RX5 RTN2 TOX3 SLIT1 RASAL1 C16orf89 DYNC1I1 CALCA ATG9B ZBTB46 LRFN1 SCG5 ARTN SPRED3 RIN3 HTATIP2 RBP4 PDZK1IP1 KRT39 SNED1 MECOM PCDHGA11 PCSK5 CPEB1 SSTR2 KALRN MAPT FBLN5 RESP18 C18orf54 ATP12A CP CHST15 GNE GNAO1 P4HA3 NKX2-2 CLDN3 SECTM1 ROBO3 FAM20A SCML4 FOXA3 GFI1 NETO1 CCBE1 GEM RAB39B ME3 C16orf54 MCF2L CELF2 TNFRSF18 PCDHGB6 LGALS7 TRIM29 GRHL3 DLL4 KLHL13 CCK FERMT2 ITM2A LMAN1L KBTBD13 TMEM163 VSIR BNIPL KRT15 SV2B SI LIN28B MFSD6L LRRK2 CALCB TNFSF4 ANO9 SCAND1 SMTN CYTIP CCNE1 CIDEA CSN3 SEMA6B FMNL1 WNT6 ACSS3 DMPK NUAK1 ELAPOR2 PCDHA10 ST8SIA6 PDZRN3 ISL1 NCAM1 PDGFRB NKX3-1 SCARA3 FAM171A2 MB SEC31B GASK1B SLC16A5 IFIT2 CITED1 CD177 TRPV2 SNCAIP PGM5 GDAP1L1 PRR5 GDF11 LPAR4 NECAB1 ADSS1 DLG4 SORBS2 SPATA6 SPOCK3 NRP1 SEMA4G IRAK3 DACH2 KPNA2 DDAH2 KCNH2 TUBB3 CNKSR2 C2CD4C DPYD PGBD5 CALML4 INSRR TUBB2A PEG10 GSTA4 PLIN5 GLRB SERPING1 GPR179 FGFR1 VASH1 OLFM1 RAPGEF4 CDC14A PIP5K1B SFRP5 LGALS4 TCP11L2 CKB EPDR1 CLXN C19orf38 GSTA3 CRPPA HYAL3 DHRS9 STARD13 SYN1 ITGB7 HOXA6 RET DLK1 PROM1 CD300A PPL LRRC24 RAB6B GRIK3 USP53 MN1 BMP6 NCOA4 GNG7 BICDL1 C19orf81 DTX1 RPTN TACC1 ADAMTS13 OCIAD2 ZSWIM5 PTCHD1 CAMK4 ZBTB16 PCDH11X FGF14 PCDHGB4 WARS1 PLCE1 DLGAP1 IL15 PALM ADAM8 RIPOR3 KCNC1 HOXA5 TNFRSF8 PRICKLE1 MAP3K13 HCN2 FYB2 ACOT2 DNASE1L3 EPSTI1 GPR87 SMCP ABCG2 TSKU IQGAP2 AMIGO2 EVPL RAB27A NFATC2 LONRF3 PLEKHO2 VCAM1 PLCD1 CTNND2 INPP5J PCBD1 PLEKHN1 BFSP1 SLC9A2 PTPRZ1 EHHADH TGM1 RIPOR2 DHH STXBP5L OTOP2 PLCB4 CTXN1 SLC2A6 EREG FOXN1 LAP3 KYAT1 CYRIA CCL2 ITGB5 CUL9 SLC41A2 WDR18 TTC28 PACSIN1 ABCG1 RPS6KA6 TMIGD1 ZFAND2A PKIA SYTL3 CTSC ADRB3 TGFBR3 PNLIPRP2 KCNIP2 PHF21B IL17RB SOX2 EOMES ACOT4 NQO1 CRACD NPBWR1 FGF12 OGT KRT8 HCN4 TRPV6 TCOF1 LTK PGAP1 SYT2 ACTR3B NXPH4 RNF186 NBL1 IFNE BCHE C12orf75 RPS27 KCNH1 SLC22A15 LINGO3 BEND3 FGL2 NCKAP5L MRAS PLD1 LRRC66 PPP1R3A FXYD3 CAPN6 IGFBP3 SP5 HDGFL3 CHST11 KBTBD11 CDSN TST CHRND SYTL4 SLCO4A1 ANGEL1 RPP25 MEIS3 FBXO24 KCNU1 CAPN13 SLC43A3 ERN2 SATB1 GPX3 FAM171B ODAPH LRP1 GPD1 LOXL4 CCDC160 RNF125 DSCAML1 ITPRIP RBM44 LMX1B PLP2 TLCD4 GYPC RBM11 LRP4 MSRB2 DPP6 OPRD1 PRELP NTRK2 OTULINL ALDH3B2 LRG1 SH3KBP1 TCF15 SFMBT2 CD200R1L VWA5B1 HLA-DQB1 RGS14 AGT P4HA1 CLEC12A KBTBD8 GBP1 OSBPL6 ACSL6 ERMAP NUMBL ALDH1A1 NHSL2 MC4R INSIG1 SLC43A1 CSF2RA OSR1 FGGY INTS6L TMOD2 EHBP1L1 FIGNL2 GALK1 TIGD4 CHCHD6 FHIT GBP5 SACK1C NEFL SLCO4C1 NOD1 UBXN10 MEX3B PCDHGB5 AREG HAPLN4 SHISAL1 WNT5B DNAJC12 DUSP8 CD1D FNDC3A SLC38A3 SNX32 TUBA1A SCN3A COXFA4L3 ABCB1 RRP12 LY6D TTLL7 WFDC3 THNSL2 ZNF888 ASXL3 PDZD7 ARHGAP24 DST GRIN2D XKR4 FZD7 GDA SLC25A29 SSPN UGT1A5 GUCY1A2 CAMK2A SOX1 ALPL RUNX1 LY96 TMSB4X SAMD5 CYFIP2 ADCY5 TNIK CAVIN2 MYBPC1 ASPA TMEM200A ZNF428 CALCRL TTC36 CARD6 RTN4RL1 STAP1 COL17A1 BCL6 IL9 UPK1B TAC1 OGDHL SEMA6A MAPK8IP2 HRC NTN1 GLIPR2 UPB1 EVL SGCE SELENBP1 RRAGB KHDRBS3 FLT4 PIGR FSTL1 ACSM3 LINGO2 CES3 C3orf70 SLC39A6 MUC1 TNFRSF4 DUSP1 DNAJC6 CD164L2 HOMER2 MARK1 FXYD5 RASD1 UCP2 LAMA4 SACK1A CNPY1 CACNB2 LRIG3 PCDHGC4 BCL2L15 IGFBP5 LHFPL5 PLCL2 PTPN22 TSTD1 VEGFD ABO CNTNAP4 LTB HSD11B2 TRIM6 CORO2B TMPRSS11A CYP2S1 SEC14L4 DPEP2 ARHGEF9 GSTO2 PDE8B LBH
Column: 41467_2023_43676_MOESM6_ESM.xlsx-Figure_1a-Unnamed_9
Caption: Source Data

Paper: PMC10684895 (part 1 of 2)
